Paper: PMC11307062
Source: Rummagene, which extracts columns of genes from supplementary tables. Genes are given as human symbols even where the study used another organism, and not in the table's order.

Column: jpd-14-jpd240075-s001.pdf-0-Unnamed_0
Genes (8): C2, C12orf57, C5, ID1, C3, C6, C9, C7

Column: jpd-14-jpd240075-s001.pdf-6-Unnamed_0
Genes (9): C2, C5, C7, C3, C4A, C6, C9, ABCA7, PSEN2

Column: jpd-14-jpd240075-s002.xlsx-Sheet1-Unnamed_27
Genes (26): MED17, MED16, MED11, MED4, MED14, MED10, MED26, MED22, MED12, MED7, MED13, MED24, MED28, MED18, MED19, MED1, MED8, MED27, MED15, MED9, MED20, MED23, MED25, MED30, MED29, MED21
